Paper: PMC12821195
Source: Rummagene, which extracts columns of genes from supplementary tables. Genes are given as human symbols even where the study used another organism, and not in the table's order.

Column: 12967_2025_7566_MOESM1_ESM.docx-1-Gene
Genes (16): APOE, BRAF, ETNK2, FN1, HMGA2, KRT19, LDHA, MMP9, MRPL44, PTEN, S100A13, S100A4, SDC4, SOX4, TBX3, TMSB4X

Column: 12967_2025_7566_MOESM2_ESM.xlsx-Gene_for_RFS-Unnamed_1
Genes (9): ACLY, ASPNAT, CPT1B, CS, ELOVL1, PCYT1A, PEMT, SLC2A1, SREBF1

Column: 12967_2025_7566_MOESM2_ESM.xlsx-TDS_scores-Unnamed_1
Genes (13): DIO1, DIO2, DUOX1, FOXE1, GLIS3, NKX2-1, PAX8, SLC26A4, SLC5A8, TG, THRA, THRB, TSHR
